Paper: PMC13653499
Source: Rummagene, which extracts columns of genes from supplementary tables. Genes are given as human symbols even where the study used another organism, and not in the table's order.

Column: v1.xml-Table_2-Cytokine
Genes (10): COLEC12, CRIM1, FABP1, AGRN, PLAUR, LILRB4, CCL3, WNT9A, LAIR1, FSTL3

Column: cvag099_supplementary_data.docx-0-Cytokine; cvag099_supplementary_data.docx-2-Cytokine
Genes (10): KRT19, VEGFD, LY6D, PRSS8, CRIM1, COLEC12, CHRDL1, CLSTN2, FSTL3, LAIR1

Column: cvag099_supplementary_data.docx-1-Cytokine
Genes (77): IL15, FSTL3, GAL, TNFRSF11A, HLA-DRA, BTN3A2, PRELP, CXCL17, LIFR, COLEC12, CXCL14, LGALS9, CXADR, PON3, IL6, PLAUR, WNT9A, CCL28, TREM2, CXCL10, IL17D, CD276, CCL23, CXCL9, PRSS8, AGRN, CHRDL1, TFF2, CCL25, IL1RN, TNFSF13, HGF, TPP1, ANGPTL4, NPPC, KRT19, LGALS4, TNFRSF13B, CCL7, ENPP7, ITM2A, CXCL8, PREB, TGFA, REG4, CRIM1, MATN2, FASLG, TNF, LY6D, SIGLEC10, NFASC, EPO, SPON1, FST, SMOC2, TNFRSF4, CKAP4, HLA-E, EGLN1, CCL21, FABP1, CLSTN2, NTF3, SULT2A1, CCL11, DNER, CCL3, LILRB4, LAMA4, CCL13, LAIR1, IL4R, SPINK4, ENPP5, LRRN1, CD4
